Gene lists read by software from the paper's tables and supplementary files (Rummagene). Names were converted to human gene symbols, whatever the organism studied; row order is not kept.

Genes (10): MAOB, TH, CRHR1, COMT, TPH2, SLC6A4, CRHR2, NR3C1, MAOA, POMC
Column: aabc-1-13.nxml--Gene
Caption: In the present study, we only focused on the 42 SNPs as described in **Table 1**  A panel of 42 SNPs by the CDC Chronic Fatigue Syndrome Research GroupPOMCTHMAOAMAOBTPH2COMTNR3C1SLC6A4CRHR1CRHR2

Paper: PMC3169938
